Source: Rummagene, which extracts columns of genes from supplementary tables. Genes are given as human symbols even where the study used another organism, and not in the table's order.

Genes (28): ANGPTL4 BMP1 CDC42 CXCL2 DNAJC3 DSTN F2 FGA FGB GLIPR2 GNAS GNB4 HSD17B7 ITIH1 LY96 NCSTN NIBAN2 OS9 PGRMC1 PPA1 PTGR1 RPLP1 S100A13 SDF4 SERPINA6 SIAE SNAP23 TMC5
Column: pr5c00503.nxml-2-gene_name

Genes (1466): A1BG A2M AACS AARS1 ABCD3 ABCE1 ABCG2 ABHD14B ABHD17C ABHD5 ABRACL ACAA1 ACACA ACACB ACAT2 ACE ACE2 ACLY ACO1 ACOT11 ACOX3 ACP1 ACSL1 ACSL3 ACSL4 ACSS2 ACTB ACTBL2 ACTG1 ACTN1 ACTN4 ACTR1A ACTR1B ACTR2 ACTR3 ACTR6 ADAM10 ADAM15 ADAM9 ADAMTS1 ADCY3 ADGRG1 ADGRG6 ADH5 AFM AGPAT1 AGPS AGRN AGT AHCY AHSG AIF1L AIMP1 AIMP2 AK1 AKR1A1 AKR1B1 AKR1C3 AKR7A2 ALAD ALB ALDH1A1 ALDH1A3 ALDH1L1 ALDH7A1 ALDH9A1 ALDOA ALDOC ALKAL1 ALOX15 AMBP ANG ANGPTL4 ANPEP ANXA1 ANXA11 ANXA3 ANXA4 ANXA5 ANXA6 ANXA7 AP1B1 AP1G1 APCS APEH APLP2 APMAP APOA1 APOA2 APOA4 APOB APOC1 APOC2 APOC3 APOD APOE APOF APOH APOM APP APRT ARCN1 ARF4 ARF6 ARHGAP1 ARHGAP18 ARHGDIA ARHGDIB ARID4A ARL15 ARL4A ARL6IP5 ARPC1A ARPC1B ARPC2 ARPC3 ARPC4 ARPC5 ARPC5L ARRB1 ARSA ASAH1 ASL ASPA ASPG ASPH ATIC ATL3 ATOX1 ATP13A4 ATP2B2 ATP5F1A ATP5F1B ATP6AP1 ATP6AP2 ATP6V1A ATRN AUP1 AZGP1 B2M B3GNT3 B3GNT7 B4GALT1 B4GALT4 BAIAP2 BANF1 BCAP31 BDH2 BLVRB BMP1 BPNT1 BPNT2 BROX BSCL2 BSG BST2 BTD BTF3L4 BTN1A1 C16orf89 C1GALT1C1 C1QB C1QTNF1 C1QTNF5 C1R C1RL C1S C2 C3 C4A C4B C4BPA C4BPB C5 C6 C6orf15 C7 C8A C8B C8G C9 CA11 CA2 CA6 CAB39 CACNA2D1 CADM1 CALB2 CALR CALU CAMP CAMSAP1 CAND1 CANT1 CANX CAP1 CAPG CAPN1 CAPNS1 CAPRIN1 CAPZA1 CAPZA2 CAPZB CARD9 CARHSP1 CASP3 CASP6 CAT CBR1 CBS CCDC73 CCL28 CCT2 CCT3 CCT4 CCT5 CCT6A CCT7 CCT8 CD14 CD33 CD36 CD47 CD55 CD59 CD5L CD63 CD68 CD74 CD81 CD82 CD9 CDC37 CDC42 CDH1 CEACAM1 CEL CES3 CES4A CFB CFH CFI CFL1 CGREF1 CHI3L1 CHI3L2 CHID1 CHMP1B CHMP2A CHMP3 CHMP4B CHMP5 CHMP6 CHP1 CHRDL2 CIB1 CIDEA CIP2A CKAP4 CKB CKM CLC CLDN7 CLEC11A CLEC19A CLEC3B CLIC1 CLIC4 CLN5 CLSTN1 CLTA CLTC CLU CMBL CMPK1 CMTM8 CNDP1 CNDP2 CNP CNPY2 CNTFR COASY COCH COL4A1 COL4A2 COL5A2 COL6A1 COMMD9 COMT COPA COPB1 COPB2 COPE COPG1 COPZ1 CORO1A CORO1B COTL1 CP CPA4 CPB2 CPM CPN2 CPNE3 CPQ CPVL CPZ CRABP1 CRABP2 CREG1 CRIM1 CRIP2 CRISP3 CRISPLD1 CROCC CRP CRYL1 CRYM CRYZ CSE1L CSF1 CSF2RA CSN1S1 CSN2 CSN3 CSRP1 CST3 CSTB CTBS CTSA CTSB CTSC CTSD CTSG CTSH CTSS CTSZ CUTA CX3CL1 CXCL13 CXCL17 CYB5A CYB5B CYBB CYBRD1 CYFIP1 CYP8B1 CYRIA DAB2 DAG1 DAP DARS1 DBI DCD DCTN1 DCTN2 DCTN3 DCXR DDAH1 DDOST DDR1 DDRGK1 DEFB1 DHCR7 DHRS1 DHRS7 DHRSX DNAJA1 DNAJA2 DNAJB11 DNAJB2 DNAJB9 DNAJC3 DNASE2 DNM2 DNPH1 DPEP1 DPM3 DPP3 DPP7 DPYSL2 DPYSL3 DRG2 DSC2 DSTN DYNC1H1 DYNC1I2 DYNC1LI1 DYNC1LI2 EBP ECM1 EEF1B2 EEF1D EEF1G EEF2 EFEMP1 EFHD1 EFNA1 EFR3A EGF EHD1 EHD4 EIF2B4 EIF2S1 EIF2S2 EIF3A EIF3B EIF3D EIF3E EIF3F EIF3G EIF3H EIF3I EIF3J EIF3K EIF3L EIF3M EIF4A1 EIF4A2 EIF4G1 EIF4H EIF5 ELANE ELMOD2 EML2 ENO1 ENO3 ENOPH1 ENTPD3 EPCAM EPG5 EPHA7 EPPK1 EPRS1 EPS8L2 EPX ERAP1 ERGIC1 ERLIN2 ERO1A ERP29 ERP44 ESD ESYT1 EVA1B EZR F12 F2 FABP3 FABP4 FABP5 FABP7 FAF2 FAM107B FAM114A1 FAM120A FAM20A FAM3B FAM3C FARSA FARSB FASN FAT2 FBLN1 FBP1 FCGBP FCN2 FDFT1 FDPS FERMT2 FERMT3 FETUB FGA FGB FGFBP1 FGG FKBP11 FKBP1A FKBP2 FKBP3 FKBP4 FLG2 FLNA FLNB FLOT2 FN1 FNTA FOLR1 FRK FSCN1 FSTL1 FTH1 FTL FUCA1 FUCA2 FUT2 FUT6 G3BP1 G6PD GAA GALC GALE GALK1 GALM GALNT1 GALNT2 GALNT3 GANAB GAPDH GART GBA1 GC GCA GCHFR GCLC GDI1 GDI2 GFM2 GFPT1 GFUS GGCT GGH GGT5 GGT6 GIPC1 GIPC2 GLB1 GLB1L GLG1 GLIPR2 GLO1 GLOD4 GLRX GLRX3 GLTP GLUL GM2A GMDS GMFG GMPPA GMPPB GNA11 GNA13 GNA15 GNAI1 GNAI2 GNAI3 GNAQ GNAS GNB1 GNB2 GNB4 GNG12 GNG5 GNPTG GNS GOLM1 GOT1 GPAT4 GPD1 GPHN GPI GPM6B GPRC5B GPRC5C GPT GPX1 GPX3 GPX4 GREM2 GRHPR GRIP2 GRN GSN GSPT1 GSPT2 GSR GSS GSTK1 GSTM1 GSTM3 GSTO1 GSTP1 GSTT1 GTPBP2 GUSB GYG1 GYS1 H1-0 H1-10 H1-2 H1-3 H1-5 H4C1 HAPLN3 HBA1 HBB HDLBP HEBP1 HEBP2 HEXA HEXB HHIPL2 HID1 HINT1 HINT3 HK3 HLA-A HLA-B HLA-C HLA-DPA1 HLA-DPB1 HLA-DRA HLA-DRB1 HLA-DRB3 HLA-DRB4 HLA-DRB5 HMGB2 HNMT HNRNPA2B1 HNRNPH1 HNRNPK HNRNPM HNRNPU HP HPGD HPR HPRT1 HPX HRG HSD17B12 HSD17B4 HSD17B7 HSD3B7 HSP90AA1 HSP90AB1 HSP90B1 HSPA13 HSPA4 HSPA5 HSPA8 HSPB1 HSPD1 HSPE1 HSPG2 HSPH1 HTATIP2 HYOU1 IARS1 ICAM1 IDE IDH1 IDH2 IDI1 IDUA IFI30 IGF2R IGFALS IGFBP2 IGLL1 IGSF8 IL19 IL6ST IL7R IMPDH2 IPO5 IQGAP1 ISLR ISOC1 IST1 ITFG1 ITGAM ITGB2 ITGBL1 ITIH1 ITIH2 ITIH3 ITIH4 ITM2B JCHAIN KARS1 KATNAL2 KCTD14 KIAA0319L KLK5 KLK6 KLK8 KLKB1 KNG1 KPNB1 KPRP KRT18 LALBA LAMB2 LAMP1 LAMP2 LANCL1 LAP3 LARS1 LASP1 LBP LCN2 LCP1 LDAH LDHA LDHB LFNG LGALS1 LGALS3 LGALS3BP LGMN LIPE LIPG LMAN1 LMAN2 LMNA LOX LOXL2 LOXL4 LPL LPO LRATD2 LRG1 LRRC26 LRRC47 LRRC59 LRRFIP1 LSR LSS LTA4H LTBP1 LTF LUM LY6D LY6E LY96 LYN LYPD3 LYPLA1 LYPLA2 LYZ MACROH2A1 MAMDC2 MAN1A1 MAN1B1 MAN2A1 MAN2B1 MAN2B2 MANBA MANF MAP2K1 MAPK1 MAPK3 MARCKS MARCKSL1 MATN2 MATN3 MCAM MDH1 MDH2 MDK MEST MFAP2 MFAP4 MFGE8 MGAT1 MGP MGST1 MGST2 MGST3 MIA MIEN1 MIF MINPP1 MLEC MMP7 MMP9 MNDA MOGS MOXD1 MPO MPST MRAS MRC1 MSLN MSMO1 MSN MSRA MTAP MTHFD1 MTPN MUC1 MUC20 MUC4 MUC5B MVB12A MVD MVK MVP MYADM MYDGF MYH1 MYH14 MYH2 MYH4 MYH8 MYH9 MYL1 MYL6 MYO1B MYO1C MYO1D MYO6 MYOF NACA NAGK NAGLU NAMPT NANS NAP1L1 NAP1L4 NAPA NAPG NAPRT NARS1 NAXE NCALD NCR3LG1 NCSTN NDRG1 NDRG2 NDST1 NECTIN2 NEDD8 NEU1 NHERF1 NHERF2 NIBAN2 NID1 NIN NIT2 NME1 NME3 NMT1 NPC2 NPDC1 NPEPPS NPM1 NPNT NPTN NRP1 NSDHL NSF NT5C2 NTN4 NUCB1 NUCB2 NUCLEOLIN NUDC NUTF2 OCLN OFD1 OLA1 OLAH OLFM4 ORAI1 ORM1 ORM2 OS9 OSBP OSMR OSTF1 OTOF OTUB1 P4HB PA2G4 PABPC1 PACSIN2 PACSIN3 PADI2 PAFAH1B1 PAFAH1B2 PAFAH1B3 PAICS PAIP1 PAK2 PALS1 PAM PARK7 PATJ PCBD1 PCBP1 PCBP2 PCMT1 PCOLCE2 PCSK6 PCYOX1 PCYT2 PDCD10 PDCD4 PDCD6 PDCD6IP PDGFC PDIA3 PDIA4 PDIA6 PDLIM5 PDXK PDZK1IP1 PEA15 PEBP1 PEBP4 PEF1 PEPD PFKL PFKM PFN1 PGAM1 PGD PGK1 PGLS PGLYRP1 PGLYRP2 PGM1 PGM2 PGM3 PGRMC1 PHB1 PHGDH PHPT1 PI15 PI4KA PIGR PIK3IP1 PIP PIP4K2C PIP5K1A PITPNA PITPNB PKM PLA2G3 PLAT PLBD2 PLD1 PLG PLIN2 PLIN3 PLOD1 PLOD3 PLPBP PLS1 PLTP PMM2 PNP PNPLA2 PODXL PON1 POR POSTN PPA1 PPIA PPIB PPIC PPP1R7 PPP2R1A PPP5C PPT1 PRADC1 PRCP PRDX1 PRDX2 PRDX3 PRDX4 PRDX5 PRDX6 PREP PRG2 PRG3 PRKACA PRKAR1A PRKAR2A PRKCSH PRL PRNP PROC PROM1 PROM2 PROS1 PRPS2 PRSS22 PRSS23 PRSS3 PRSS8 PRTN3 PSAP PSMA1 PSMA2 PSMA3 PSMA4 PSMA5 PSMA6 PSMA7 PSMB1 PSMB2 PSMB3 PSMB4 PSMB6 PSMB7 PSMB8 PSMC1 PSMC2 PSMC3 PSMC4 PSMC5 PSMC6 PSMD1 PSMD10 PSMD11 PSMD12 PSMD14 PSMD2 PSMD3 PSMD4 PSMD5 PSMD6 PSMD7 PSMD8 PSME1 PSME2 PTBP1 PTGES3 PTGFRN PTGR1 PTHLH PTMA PTPA PTPN11 PTPRF PTRHD1 PXDN PYCARD PYGB PYGL PZP QDPR QPCT QSOX1 QTRT2 RAB10 RAB13 RAB14 RAB18 RAB1A RAB1B RAB21 RAB25 RAB29 RAB2A RAB35 RAB3A RAB3B RAB3D RAB3GAP2 RAB5A RAB5B RAB5C RAB6A RAB7A RAB8A RAB8B RAB9A RAC2 RACK1 RAD23B RALA RALB RAN RANBP1 RAP1A RAP1B RARRES1 RARS1 RBBP9 RBP1 RBP4 RCC1 RCN1 RDH10 RDH11 RDX RETN RHEB RHOA RHOB RHOC RHOG RNASE1 RNASE3 RNASE4 RNASET2 RNF216 RNH1 RNPEP RP2 RPL10 RPL10A RPL11 RPL12 RPL13 RPL14 RPL15 RPL17 RPL18 RPL18A RPL19 RPL21 RPL22 RPL23 RPL23A RPL24 RPL27 RPL27A RPL28 RPL29 RPL3 RPL30 RPL31 RPL32 RPL35 RPL35A RPL36 RPL37A RPL38 RPL4 RPL5 RPL6 RPL7 RPL7A RPL8 RPL9 RPLP1 RPLP2 RPN1 RPN2 RPS10 RPS11 RPS12 RPS13 RPS14 RPS15 RPS15A RPS16 RPS17 RPS18 RPS19 RPS2 RPS20 RPS21 RPS23 RPS24 RPS25 RPS27 RPS28 RPS29 RPS3 RPS3A RPS5 RPS6 RPS7 RPS8 RPS9 RPSA RRAS RRAS2 RRBP1 RTCB RTN4 RUVBL2 RYR1 RYR2 S100A1 S100A11 S100A12 S100A13 S100A14 S100A16 S100A4 S100A8 S100A9 S100B S100P SAA1 SAA2 SAA4 SACK1F SAMHD1 SAR1A SAR1B SBDS SCARB1 SCARB2 SCFD1 SCGB1D2 SCGB3A1 SCP2 SCPEP1 SDC1 SDC4 SDCBP SDCBP2 SDF2L1 SDF4 SEC13 SEC14L1 SEC22B SEC23B SEC61A1 SEC61B SEC61G SELENBP1 SELENOM SELENOP SEMA3F SEMA3G SEMA4B SERBP1 SERINC2 SERPINA1 SERPINA11 SERPINA3 SERPINA4 SERPINA5 SERPINA6 SERPINA7 SERPINB1 SERPINB6 SERPINC1 SERPIND1 SERPINF1 SERPINF2 SERPING1 SERPINH1 SERPINI1 SFN SFRP1 SH3BGRL3 SH3BP4 SH3GLB1 SHBG SHMT1 SIAE SIL1 SKP1 SLC13A2 SLC15A2 SLC16A1 SLC1A1 SLC1A5 SLC28A3 SLC29A1 SLC30A2 SLC34A2 SLC39A8 SLC3A2 SLC44A2 SLC5A1 SLC6A14 SLK SMIM1 SMPD1 SMPDL3A SMPDL3B SMS SNAP23 SND1 SNX18 SNX9 SOD2 SOD3 SORT1 SOSTDC1 SPARCL1 SPCS2 SPCS3 SPINT1 SPP1 SRP14 SRP54 SRP72 SRPX2 SSR1 SSR3 SSR4 ST14 ST6GAL1 ST6GALNAC1 STAT1 STAT3 STAU1 STC1 STEAP4 STIP1 STOM STRAP STT3A STT3B STX3 STXBP1 STXBP2 SUGT1 SULF2 SUMF2 SURF4 SWAP70 SYK SYNCRIP SYNE1 SYNE2 SYTL1 TACSTD2 TAGLN2 TALDO1 TARS1 TAX1BP1 TBC1D24 TBCA TC2N TCN1 TCN2 TCP1 TECR TF TFG TGFB2 TGFB3 TGFBI TGFBR3 TGM2 THBS1 THBS3 THEM6 THSD1 TIMP1 TIMP4 TINAGL1 TKT TLN1 TLR2 TM9SF2 TMBIM1 TMC4 TMC5 TMED10 TMED2 TMED3 TMED4 TMED7 TMED9 TMEM120A TMEM132A TMEM171 TMEM263 TMEM63A TMT1A TNC TNFRSF11B TNFSF10 TNFSF13 TNFSF13B TOLLIP TOM1 TOR2A TP53I3 TPD52 TPD52L2 TPI1 TPM1 TPM3 TPM4 TPP1 TPT1 TRAM1 TSG101 TSKU TSN TSPAN1 TSPAN14 TSPAN4 TSPAN6 TSPAN9 TSTD1 TTN TTR TTYH3 TUBA1C TUBB4A TUBB4B TUBB6 TUBB8 TUFM TWF1 TWF2 TXN TXNDC12 TXNDC16 TXNDC17 TXNDC5 TXNL1 TXNRD1 TYMP UBA1 UBA5 UBE2G2 UBE2L3 UBE2N UBE2V2 UBL3 UBXN6 UCHL3 UFL1 UFM1 UGGT1 UGP2 USP14 USP5 UXS1 VAPA VARS1 VAT1 VCAM1 VCL VCP VDAC1 VIM VPS26A VPS28 VPS35 VPS37B VPS4B VTA1 VTCN1 VTN VWA1 VWA2 WARS1 WBP2 WDR1 XDH XPNPEP1 XRCC5 XRCC6 XYLT1 YARS1 YBX1 YES1 YKT6 YWHAB YWHAE YWHAG YWHAH YWHAQ YWHAZ ZC3HAV1 ZDHHC20 ZG16B ZNF316
Column: pr5c00503_si_001.xlsx-Table_S1-Unnamed_6

Genes (34): ACAA1 ADH5 ASPG BROX CA11 CD5L COASY CSF2RA CXCL17 GAA GSTT1 HID1 HSPG2 KRT18 LOX LRATD2 LTBP1 MVB12A NCSTN PACSIN3 PCYT2 PGM2 PLA2G3 PRNP PRSS1 RHOA RPS29 S100B SCGB3A1 SEC22B SERINC2 SLC13A2 SLC15A2 SMPDL3A
Column: pr5c00503_si_002.pdf-1-Genes

Genes (35): ACOX3 ALKAL1 AP1B1 ARPC5L CHMP1B COTL1 CPA4 DEFB1 EIF2S3 EPS8L2 FGA GBP2 GNB4 IL6ST LARS1 LRRC47 MAN1B1 NHERF2 ORM2 PPP2R1A PSMB6 PTBP1 RNASE1 SACK1F SCGB1D2 SLC29A1 SMS SULF2 TACSTD2 TGFB2 TMEM132A TMEM171 TXNL1 VPS4B VTCN1
Column: pr5c00503_si_002.pdf-2-Genes

Genes (38): ABRACL ACE2 CAPNS1 CRISPLD1 DNAJB11 DPP3 EML2 FAF2 FDPS GCHFR GCLC HSD17B7 HSPA4 IDUA KLK5 KLK8 LAMB2 LAMP2 LOXL2 MACROH2A1 MOGS MSLN MYO1D PDCD10 RAB29 RAB8B RBP4 RHEB SBDS SEMA3G SEMA4B SMIM1 STAT1 TPM1 TXNRD1 USP5 VPS28 VWA2
Column: pr5c00503_si_002.pdf-3-Genes

Genes (37): APCS ASL C4BPB CARHSP1 CHI3L1 CHMP6 COL4A1 CSRP1 DHRS7 DNAJC3 FARSA GPAT4 GPD1 GSTM3 HLA-B LMAN2 LYPLA2 MGST2 MINPP1 MSMO1 MYADM NAPG NAXE NPC2 NTN4 PEF1 PSMB4 RNASE4 RP2 RPL10 RPS27 SH3BP4 SLC1A5 SRPX2 TINAGL1 TMC5 XPNPEP1
Column: pr5c00503_si_002.pdf-4-Genes

Genes (35): C3 CD36 CLDN7 COL4A2 COPG1 CSN2 DNASE2 EFNA1 ELMOD2 FKBP1A GGCT GPRC5C HNRNPK LFNG LRRC26 MPST MYO6 NUCLEOLIN PAIP1 PRDX5 PSMB2 PTP4A2 PZP QDPR RPS23 RPS28 S100A13 SEC61A1 SEC61B SIAE STEAP4 TBC1D24 TMED9 TPT1 VTA1
Column: pr5c00503_si_002.pdf-5-Genes

Genes (37): AK1 ANP32B ANXA3 ARID4A ARL4A B3GNT3 CES4A CLSTN1 CPNE3 DCTN1 ENOPH1 FETUB GMPPB GPHN H1-0 HK3 HLA-DRB5 HNRNPC HNRNPM ITGAM NME1 PDXK PSMD14 RANBP1 RHOB RPL28 SERPINA11 SERPINA4 SHMT1 SUGT1 SUMF2 SYTL1 TBCA TCN2 TPD52L2 TPM3 UBL3
Column: pr5c00503_si_002.pdf-6-Genes

Genes (38): A2M ACTB ADAM15 CFH CPM CRP CXCL2 CYBRD1 DPP7 EIF3J FGFBP1 GLUL GRN HEBP2 HSPA6 MARCKSL1 MGP NEDD8 NUCB1 OTUB1 PA2G4 PRKAR1A PSMB7 QSOX1 RAB21 RAB5B RARRES1 RDH11 RPL22 RPS15 RPS19 RPS26 SAA4 SERPINA3 SFRP1 TSKU VAPA ZDHHC20
Column: pr5c00503_si_002.pdf-7-Genes

Genes (35): ADAM10 ANXA7 CD9 COL6A1 COMT CTSZ ERLIN2 ERO1A ERP29 ESD FAM20A FUCA1 GALK1 GNAI3 GSTO1 HLA-DRB3 IGLL1 ITIH1 LANCL1 LYN NDRG1 OLFM4 PCOLCE2 PDCD4 RAD23B RDX RPL8 RPS17 RPS6 SDF4 SERPINA1 SERPINA5 SLC39A8 TSPAN6 TYMP
Column: pr5c00503_si_002.pdf-8-Genes

Genes (14): CAP1 CLU ENTPD3 GCA HSD17B4 LYPLA1 MANF NDRG2 PSMA3 RPS21 SERBP1 SERPINA6 TXNDC17 YARS1
Column: pr5c00503_si_002.pdf-9-Genes

Paper: PMC12772122
